Paper: PMC11395857
Gene lists read by software from the paper's tables and supplementary files (Rummagene). Names were converted to human gene symbols, whatever the organism studied; row order is not kept.

Column: 12883_2024_3787_MOESM1_ESM.xlsx-Table_S1-Table_S1_1384_energy_metabolism-related_genes
Genes (1384): AAAS, AACS, AADAT, AANAT, AASS, ABCA1, ABCB11, ABCB4, ABCC1, ABCC3, ABCC5, ABCD1, ABHD3, ABHD4, ABHD5, ACAA1, ACAA2, ACACA, ACACB, ACAD10, ACAD11, ACAD8, ACADL, ACADM, ACADS, ACADSB, ACADVL, ACAN, ACAT1, ACAT2, ACBD4, ACBD5, ACBD6, ACBD7, ACER1, ACER2, ACER3, ACHE, ACLY, ACMSD, ACOT1, ACOT11, ACOT12, ACOT13, ACOT2, ACOT4, ACOT6, ACOT7, ACOT8, ACOT9, ACOX1, ACOX2, ACOX3, ACOXL, ACP6, ACSBG1, ACSBG2, ACSF2, ACSF3, ACSL1, ACSL3, ACSL4, ACSL5, ACSL6, ACSM3, ACSM6, ACSS3, ADI1, ADO, ADPGK, AFMID, AGK, AGL, AGMAT, AGMO, AGPAT1, AGPAT2, AGPAT3, AGPAT4, AGPAT5, AGPS, AGRN, AGT, AGXT, AGXT2, AHCY, AHR, AIMP1, AIMP2, AKR1A1, AKR1B1, AKR1B15, AKR1C1, AKR1C2, AKR1C3, AKR1C4, AKR1D1, ALAS1, ALB, ALDH18A1, ALDH1A1, ALDH3A2, ALDH3B1, ALDH3B2, ALDH4A1, ALDH6A1, ALDH7A1, ALDH9A1, ALDOA, ALDOB, ALDOC, ALOX12, ALOX12B, ALOX15, ALOX15B, ALOX5, ALOX5AP, ALOXE3, ALPI, AMACR, AMD1, AMDHD1, AMT, ANGPTL4, ANKRD1, APIP, APOA1, APOA2, APOA5, ARF1, ARF3, ARG1, ARG2, ARNT, ARNT2, ARSA, ARSB, ARSD, ARSF, ARSG, ARSH, ARSI, ARSJ, ARSK, ARSL, ARV1, ASAH1, ASAH2, ASL, ASMT, ASNS, ASPA, ASPG, ASPNAT, ASRGL1, ASS1, AUH, AWAT1, AWAT2, AZIN1, AZIN2, B3GALNT1, B3GALT1, B3GALT2, B3GALT4, B3GALT5, B3GALT6, B3GAT1, B3GAT2, B3GAT3, B3GNT2, B3GNT3, B3GNT4, B3GNT7, B4GALNT1, B4GALNT2, B4GALT1, B4GALT2, B4GALT3, B4GALT4, B4GALT5, B4GALT6, B4GALT7, B4GAT1, BAAT, BBOX1, BCAN, BCAT1, BCAT2, BCHE, BCKDHA, BCKDHB, BCKDK, BDH1, BDH2, BGN, BHMT, BHMT2, BMAL1, BMX, BPGM, CALM1, CARM1, CARNMT1, CARNS1, CAV1, CBR1, CBR4, CBS, CCNC, CD36, CD44, CDIPT, CDK19, CDK8, CDO1, CDS1, CDS2, CEMIP, CEPT1, CERK, CERS1, CERS2, CERS3, CERS4, CERS5, CERS6, CERT1, CGA, CH25H, CHAT, CHD9, CHDH, CHKA, CHKB, CHP1, CHPF, CHPF2, CHPT1, CHST1, CHST11, CHST12, CHST13, CHST14, CHST15, CHST2, CHST3, CHST5, CHST6, CHST7, CHST9, CHSY1, CHSY3, CIDEA, CIDEC, CKB, CKM, CKMT1A, CKMT1B, CKMT2, CLOCK, CPNE1, CPNE3, CPNE6, CPNE7, CPS1, CPT1A, CPT1B, CPT2, CPTP, CRAT, CREBBP, CRLS1, CROT, CRYL1, CRYM, CSAD, CSGALNACT1, CSGALNACT2, CSNK1G2, CSNK2A1, CSNK2A2, CSNK2B, CSPG4, CSPG5, CTH, CTSA, CUBN, CYP11A1, CYP11B1, CYP11B2, CYP17A1, CYP19A1, CYP1A1, CYP1A2, CYP1B1, CYP21A2, CYP24A1, CYP27A1, CYP27B1, CYP2C19, CYP2C8, CYP2C9, CYP2D6, CYP2E1, CYP2J2, CYP2R1, CYP2U1, CYP39A1, CYP3A4, CYP46A1, CYP4A11, CYP4A22, CYP4B1, CYP4F11, CYP4F2, CYP4F22, CYP4F3, CYP4F8, CYP51A1, CYP7A1, CYP7B1, CYP8B1, DAO, DARS1, DBH, DBI, DBT, DCN, DCT, DCXR, DDC, DDHD1, DDHD2, DDO, DECR1, DECR2, DEGS1, DEGS2, DERA, DGAT1, DGAT2, DGAT2L6, DHCR24, DHCR7, DHRS7B, DHTKD1, DIO1, DIO2, DIO3, DLAT, DLD, DLST, DMGDH, DPEP1, DPEP2, DPEP3, DSE, DSEL, DUOX1, DUOX2, EBP, ECHS1, ECI1, ECI2, EEF1E1, EEFSEC, EHHADH, ELOVL1, ELOVL2, ELOVL3, ELOVL4, ELOVL5, ELOVL6, ELOVL7, ENO1, ENO2, ENO3, ENOPH1, ENPP6, ENPP7, EP300, EPHX2, EPM2A, EPRS1, ESRRA, ESYT1, ESYT2, ESYT3, ETHE1, ETNK1, ETNK2, ETNPPL, EXT1, EXT2, FA2H, FAAH, FAAH2, FABP1, FABP12, FABP2, FABP3, FABP4, FABP5, FABP6, FABP7, FABP9, FADS1, FADS2, FAH, FAM120B, FAR1, FAR2, FASN, FAU, FBP1, FBP2, FDFT1, FDPS, FDX1, FDX2, FDXR, FHL2, FIG4, FITM1, FITM2, FMO1, FMOD, FOLH1, FTCD, FUT1, FUT2, FUT3, FUT4, FUT5, FUT6, FUT7, FUT9, G0S2, G6PC1, G6PC2, G6PC3, G6PD, GAA, GADL1, GALC, GALE, GALK1, GALNS, GALT, GAMT, GAPDH, GAPDHS, GATM, GBA1, GBA2, GBE1, GC, GCAT, GCDH, GCK, GCKR, GCSH, GDE1, GDPD1, GDPD3, GDPD5, GGPS1, GGT1, GGT5, GK, GK2, GK3, GLA, GLB1, GLB1L, GLCE, GLDC, GLIPR1, GLS, GLS2, GLTP, GLUD1, GLUD2, GLUL, GLYCTK, GM2A, GNMT, GNPAT, GNPDA1, GNPDA2, GNS, GOT1, GOT2, GPAM, GPAT2, GPAT3, GPAT4, GPC1, GPC2, GPC3, GPC4, GPC5, GPC6, GPCPD1, GPD1, GPD1L, GPD2, GPI, GPS2, GPT, GPT2, GPX1, GPX2, GPX4, GRHL1, GRHPR, GSR, GSTM4, GSTZ1, GUSB, GYG1, GYG2, GYS1, GYS2, HAAO, HACD1, HACD2, HACD3, HACD4, HACL1, HADH, HADHA, HADHB, HAL, HAO1, HAO2, HAS1, HAS2, HAS3, HDAC3, HDC, HELZ2, HEXA, HEXB, HGD, HGSNAT, HIBADH, HIBCH, HILPDA, HK1, HK2, HK3, HMGCL, HMGCLL1, HMGCR, HMGCS1, HMGCS2, HMMR, HNMT, HOGA1, HPD, HPGD, HPGDS, HPSE, HPSE2, HS2ST1, HS3ST1, HS3ST2, HS3ST3A1, HS3ST3B1, HS3ST4, HS3ST5, HS3ST6, HS6ST1, HS6ST2, HS6ST3, HSD11B1, HSD11B2, HSD17B1, HSD17B10, HSD17B11, HSD17B12, HSD17B13, HSD17B14, HSD17B2, HSD17B3, HSD17B4, HSD17B7, HSD17B8, HSD3B1, HSD3B2, HSD3B7, HSPG2, HTD2, HYAL1, HYAL2, HYAL3, HYKK, IARS1, IDI1, IDI2, IDO1, IDO2, IDS, IDUA, IL4I1, INMT, INPP4A, INPP4B, INPP5D, INPP5E, INPP5F, INPP5J, INPP5K, INPPL1, INSIG1, INSIG2, IVD, IYD, KARS1, KDSR, KERA, KHK, KMO, KPNB1, KYAT1, KYAT3, KYNU, LALBA, LARS1, LBR, LCLAT1, LDLRAP1, LGMN, LHB, LIAS, LIPE, LIPH, LIPI, LIPT1, LIPT2, LPCAT1, LPCAT2, LPCAT3, LPCAT4, LPGAT1, LPIN1, LPIN2, LPIN3, LRP2, LSS, LTA4H, LTC4S, LUM, LYVE1, MAN2B1, MAN2B2, MAN2C1, MANBA, MAPKAPK2, MARS1, MAT1A, MBOAT1, MBOAT2, MBOAT7, MBTPS1, MBTPS2, MCAT, MCCC1, MCCC2, MCEE, MDH1, MDH2, ME1, MECR, MED1, MED10, MED11, MED12, MED13, MED13L, MED14, MED15, MED16, MED17, MED18, MED19, MED20, MED21, MED22, MED23, MED24, MED25, MED26, MED27, MED28, MED29, MED30, MED31, MED4, MED6, MED7, MED8, MED9, MFSD2A, MGLL, MID1IP1, MIGA1, MIGA2, MLYCD, MMAA, MMUT, MOGAT1, MOGAT2, MOGAT3, MORC2, MPST, MRI1, MSMO1, MTAP, MTF1, MTM1, MTMR1, MTMR10, MTMR12, MTMR14, MTMR2, MTMR3, MTMR4, MTMR6, MTMR7, MTMR8, MTMR9, MTR, MTRR, MVD, MVK, NAALAD2, NAGLU, NAGS, NCAN, NCOA1, NCOA2, NCOA3, NCOA6, NCOR1, NCOR2, NDC1, NDST1, NDST2, NDST3, NDST4, NDUFAB1, NEU1, NEU2, NEU3, NEU4, NFYA, NFYB, NFYC, NHLRC1, NMRAL1, NNMT, NPAS2, NQO1, NR1D1, NR1H2, NR1H3, NR1H4, NRF1, NSDHL, NUDT19, NUDT7, NUP107, NUP133, NUP153, NUP155, NUP160, NUP188, NUP205, NUP210, NUP214, NUP35, NUP37, NUP42, NUP43, NUP50, NUP54, NUP58, NUP62, NUP85, NUP88, NUP93, NUP98, OAT, OAZ1, OAZ2, OAZ3, OCA2, OCRL, ODC1, OGDH, OGN, OLAH, OMD, ORMDL1, ORMDL2, ORMDL3, OSBP, OSBPL10, OSBPL1A, OSBPL2, OSBPL3, OSBPL5, OSBPL6, OSBPL7, OSBPL8, OSBPL9, OTC, OXCT1, OXCT2, PAH, PAOX, PAPSS1, PAPSS2, PC, PCBD1, PCCA, PCCB, PCK1, PCK2, PCTP, PCYT1A, PCYT1B, PCYT2, PDHA1, PDHA2, PDHB, PDHX, PECR, PEMT, PEX11A, PFKFB1, PFKFB2, PFKFB3, PFKFB4, PFKL, PFKM, PFKP, PGAM1, PGAM2, PGD, PGK1, PGK2, PGLS, PGM1, PGM2, PGM2L1, PGP, PGS1, PHGDH, PHKA1, PHKA2, PHKB, PHKG1, PHKG2, PHOSPHO1, PHYH, PHYKPL, PI4K2A, PI4K2B, PI4KA, PI4KB, PIAS4, PIK3C2A, PIK3C2B, PIK3C2G, PIK3C3, PIK3CA, PIK3CB, PIK3CD, PIK3CG, PIK3R1, PIK3R2, PIK3R3, PIK3R4, PIK3R5, PIK3R6, PIKFYVE, PIP4K2A, PIP4K2B, PIP4K2C, PIP4P1, PIP5K1A, PIP5K1B, PIP5K1C, PIPOX, PISD, PITPNB, PITPNM1, PITPNM2, PITPNM3, PKLR, PKM, PLA1A, PLA2G10, PLA2G12A, PLA2G15, PLA2G1B, PLA2G2A, PLA2G2D, PLA2G2E, PLA2G2F, PLA2G3, PLA2G4A, PLA2G4B, PLA2G4C, PLA2G4D, PLA2G4E, PLA2G4F, PLA2G5, PLA2G6, PLA2R1, PLAAT1, PLAAT2, PLAAT3, PLAAT4, PLAAT5, PLB1, PLBD1, PLD1, PLD2, PLD3, PLD4, PLD6, PLEKHA1, PLEKHA2, PLEKHA3, PLEKHA4, PLEKHA5, PLEKHA6, PLEKHA8, PLIN1, PLIN2, PLIN3, PLPP1, PLPP2, PLPP3, PLPP6, PMVK, PNMT, PNPLA2, PNPLA3, PNPLA4, PNPLA5, PNPLA6, PNPLA7, PNPLA8, POFUT3, POFUT4, POM121, POM121C, POMC, PON1, PON2, PON3, PPARA, PPARD, PPARG, PPARGC1A, PPARGC1B, PPM1K, PPM1L, PPP1CA, PPP1CB, PPP1CC, PPP1R3C, PPP2CA, PPP2CB, PPP2R1A, PPP2R1B, PPP2R5D, PPT1, PPT2, PRELP, PRKAA2, PRKAB2, PRKACA, PRKACB, PRKACG, PRKAG2, PRKD1, PRKD2, PRKD3, PRODH, PRODH2, PRPS1, PRPS1L1, PRPS2, PRXL2B, PSAP, PSAT1, PSMA1, PSMA2, PSMA3, PSMA4, PSMA5, PSMA6, PSMA7, PSMA8, PSMB1, PSMB10, PSMB11, PSMB2, PSMB3, PSMB4, PSMB5, PSMB6, PSMB7, PSMB8, PSMB9, PSMC1, PSMC2, PSMC3, PSMC4, PSMC5, PSMC6, PSMD1, PSMD10, PSMD11, PSMD12, PSMD13, PSMD14, PSMD2, PSMD3, PSMD4, PSMD5, PSMD6, PSMD7, PSMD8, PSMD9, PSME1, PSME2, PSME3, PSME4, PSMF1, PSPH, PSTK, PTDSS1, PTDSS2, PTEN, PTGDS, PTGES, PTGES2, PTGES3, PTGIS, PTGR1, PTGR2, PTGS1, PTGS2, PTPMT1, PTPN13, PXMP2, PYCR1, PYCR2, PYCR3, PYGB, PYGL, PYGM, QARS1, QDPR, RAB14, RAB4A, RAB5A, RAE1, RAN, RANBP2, RARS1, RBKS, RGL1, RHCE, RHD, RIDA, RIMKLA, RIMKLB, RORA, RPE, RPEL1, RPIA, RPL10, RPL10A, RPL10L, RPL11, RPL12, RPL13, RPL13A, RPL14, RPL15, RPL17, RPL18, RPL18A, RPL19, RPL21, RPL22, RPL22L1, RPL23, RPL23A, RPL24, RPL26, RPL26L1, RPL27, RPL27A, RPL28, RPL29, RPL3, RPL30, RPL31, RPL32, RPL34, RPL35, RPL35A, RPL36, RPL36A, RPL36AL, RPL37, RPL37A, RPL38, RPL39, RPL39L, RPL3L, RPL4, RPL41, RPL5, RPL6, RPL7, RPL7A, RPL8, RPL9, RPLP0, RPLP1, RPLP2, RPS10, RPS11, RPS12, RPS13, RPS14, RPS15, RPS15A, RPS16, RPS17, RPS18, RPS19, RPS2, RPS20, RPS21, RPS23, RPS24, RPS25, RPS26, RPS27, RPS27A, RPS27L, RPS28, RPS29, RPS3, RPS3A, RPS4X, RPS4Y1, RPS4Y2, RPS5, RPS6, RPS7, RPS8, RPS9, RPSA, RUFY1, RXRA, RXRB, SACM1L, SAMD8, SAR1B, SARDH, SARS1, SAT1, SBF1, SBF2, SC5D, SCAP, SCD, SCD5, SCLY, SCP2, SDC1, SDC2, SDC3, SDC4, SDS, SDSL, SEC13, SEC23A, SEC24A, SEC24B, SEC24C, SEC24D, SECISBP2, SEH1L, SELENOI, SEM1, SEPHS2, SEPSECS, SERINC1, SERINC2, SERINC3, SERINC4, SERINC5, SERPINA6, SGMS1, SGMS2, SGPL1, SGPP1, SGPP2, SGSH, SHMT1, SHPK, SIN3A, SIN3B, SLC10A1, SLC10A2, SLC22A5, SLC25A1, SLC25A10, SLC25A11, SLC25A12, SLC25A13, SLC25A15, SLC25A17, SLC25A2, SLC25A20, SLC25A21, SLC25A44, SLC26A1, SLC26A2, SLC27A1, SLC27A2, SLC27A3, SLC27A5, SLC2A1, SLC35B2, SLC35B3, SLC35D2, SLC36A4, SLC37A1, SLC37A2, SLC37A4, SLC3A2, SLC44A1, SLC44A2, SLC44A3, SLC44A4, SLC44A5, SLC45A2, SLC51A, SLC51B, SLC5A5, SLC6A11, SLC6A12, SLC6A7, SLC6A8, SLC7A5, SLC9A1, SLCO1A2, SLCO1B1, SLCO1B3, SMARCD3, SMOX, SMPD1, SMPD2, SMPD3, SMPD4, SMS, SORD, SP1, SPHK1, SPHK2, SPNS2, SPTLC1, SPTLC2, SPTLC3, SPTSSA, SPTSSB, SQLE, SQOR, SRD5A1, SRD5A2, SRD5A3, SREBF1, SREBF2, SRM, SRR, ST3GAL1, ST3GAL2, ST3GAL3, ST3GAL4, ST3GAL6, ST6GALNAC6, STAB2, STAR, STARD10, STARD3, STARD3NL, STARD4, STARD5, STARD6, STARD7, STS, SULT2A1, SUMF1, SUMF2, SUMO2, SUOX, SYNJ1, SYNJ2, TAFAZZIN, TALDO1, TAT, TBL1X, TBL1XR1, TBXAS1, TDO2, TECR, TECRL, TGS1, TH, THEM4, THEM5, THRAP3, THRSP, TIAM2, TIPE1, TIPE2, TIPE3, TKFC, TKT, TM7SF2, TMEM86B, TMLHE, TNFAIP8, TNFRSF21, TPH1, TPH2, TPI1, TPO, TPR, TPTE, TPTE2, TRIB3, TSHB, TSPO, TSPOAP1, TST, TSTD1, TXN2, TXNRD1, TYR, TYRP1, UBA52, UBB, UBC, UBE2I, UGCG, UGP2, UGT1A9, UGT8, UROC1, UST, VAC14, VAPA, VAPB, VCAN, VDR, XYLB, XYLT1, XYLT2

Column: 12883_2024_3787_MOESM2_ESM.xlsx-Sheet1-Table_S2_179_differentially_expressed_energy_metabolism-related_genes
Genes (179): ABCB11, ABCC3, ACAA2, ACACB, ACADL, ACADS, ACOT11, ACOT12, ACSL6, ACSS3, AHR, AKR1C1, AKR1C2, AKR1C3, ALDOC, ALOX12B, ALOX15B, ALOX5, ALOX5AP, ALOXE3, ARSD, ARSF, ARSI, ARSJ, ARSL, ASS1, B3GALT1, B3GALT2, B3GNT7, BCAN, BCAT1, BDH1, BGN, CBR1, CD44, CDS1, CERS1, CHST2, CHST6, CHST9, CKMT1A, CKMT1B, CKMT2, CROT, CUBN, CYP11A1, CYP17A1, CYP1A1, CYP27A1, CYP27B1, CYP2C8, CYP2D6, CYP2E1, CYP39A1, CYP4F11, CYP4F3, DBH, DCT, DDC, DPEP1, ELOVL2, EPHX2, ETNK2, ETNPPL, FA2H, FABP4, FABP5, FABP7, FAH, FBP1, FMOD, FUT3, FUT9, G0S2, G6PC2, GATM, GCK, GDPD1, GLUD1, GNMT, GPAT3, GPC5, GPD1, GUSB, GYG2, HACD4, HAO1, HDC, HEXB, HGD, HK2, HK3, HMGCLL1, HMMR, HPD, HPSE2, HS2ST1, HS3ST2, HS3ST3A1, HS3ST3B1, HSD3B7, HSPG2, IDO1, IL4I1, INMT, KMO, KYAT1, KYNU, LPCAT2, LPIN3, LUM, LYVE1, MBOAT1, MTAP, MTMR7, NDST3, NDST4, NEU4, NMRAL1, NNMT, NPAS2, NR1H4, NUP210, OSBPL10, OSBPL3, PIK3C2G, PIPOX, PLA2G2A, PLA2G3, PLA2G5, PLA2R1, PLAAT2, PLAAT5, PLBD1, PLEKHA4, PLIN2, PNMT, PNPLA4, PON1, PPM1L, PRODH, PRPS2, PTGDS, PTGS1, PYGL, PYGM, RPL39L, RPS24, SARDH, SCD, SDC1, SDC2, SDC4, SEC24D, SERINC2, SERINC5, SGMS2, SLC25A20, SLC25A21, SLC26A1, SLC27A3, SLC44A3, SLC44A5, SLC6A11, SLC9A1, SLCO1A2, SMPD3, SQOR, STAR, STARD10, TDO2, THEM5, TNFAIP8, TSPO, TSPOAP1, TSTD1, UGT8, UST, VDR

Column: 12883_2024_3787_MOESM3_ESM.xlsx-Sheet1-Table_S3_34_candidate_genes
Genes (34): ABCC3, ACSS3, ALOX5, ALOX5AP, ARSD, ARSJ, BCAT1, BGN, CD44, CERS1, FBP1, FMOD, GLUD1, GUSB, HEXB, HS3ST3A1, HS3ST3B1, HSPG2, LUM, MBOAT1, NNMT, OSBPL3, PIPOX, PLBD1, PLIN2, PNPLA4, PTGS1, PYGL, SGMS2, SMPD3, STARD10, TNFAIP8, TSPO, UST
